Gene lists read by software from the paper's tables and supplementary files (Rummagene). Names were converted to human gene symbols, whatever the organism studied; row order is not kept.

Genes (12): ATF3, ETV1, GAPDH, JUNB, KLF6, MAFF, OLFML3, PATZ1, PRRX1, RELB, SNAI1, TWIST1
Column: jci-134-178628-s217.pdf-8-Gene_name

Genes (10): ATF3, ETV1, JUNB, KLF6, MAFF, PATZ1, PRRX1, RELB, SNAI1, TWIST1
Column: jci-134-178628-s220.xlsx-Fig_5E-Group; jci-134-178628-s220.xlsx-Fig_5F-Group; jci-134-178628-s220.xlsx-Fig_S5C-Group; jci-134-178628-s220.xlsx-Fig_S5D-Group

Paper: PMC11563674
